Paper: PMC11700176
Source: Rummagene, which extracts columns of genes from supplementary tables. Genes are given as human symbols even where the study used another organism, and not in the table's order.

Column: 41598_2024_81726_MOESM1_ESM.xls-Sheet1-gene
Genes (308): EGR3 AQP9 RPL12 SLC18A2 AIF1 CSTB WFDC2 RPS27A MNDA BASP1 ANXA1 RPL27 CLDN4 ALOX5AP EVI2B TNFAIP2 LTC4S IFITM2 KRT15 H3-3B P2RY13 CCL4 ELF3 IL1RN MXD1 SLPI LGMN LRRK2 OSM S100A14 CD14 EREG ACSL1 NCOR2 CCL4L2 RPL13 TMEM176B CHI3L1 SPI1 ACP5 IRF8 CCL18 RPS16 PHACTR1 FFAR2 SLC25A37 SMCHD1 RPS15 FCAR NPM1 CEBPD RPL8 CSF3R SPRR3 BCL2A1 GPNMB RPS2 PROK2 ANXA2 MT-CYB STEAP4 LITAF CD2 BCL11B EEF1B2 FTL HNRNPA1 RPL28 IL7R RPL13A MT-CO3 RGS2 MZB1 GK PSAP RNF149 RPL21 C1QC RPL37A LILRB3 AHNAK HSP90AB1 RPS15A GZMA GATA2 IFIT2 CXCR2 FABP5 H3-3A NUPR1 IVNS1ABP CAPG IER3 RPL10 SERPING1 FPR1 RPS29 BRI3 RPL15 C5AR1 FCGR3B LTB RPS13 CD69 SFN IFRD1 RPS12 TNFAIP6 LYN RGS1 MBOAT7 CSF2RB TNFSF10 HPGDS MX2 HLA-DRA S100A9 H1-3 RPS24 RPL24 FBP1 SOD2 FCER1G H4C3 RPS18 CEBPB SRGN NABP1 MARCO NFKBIA S100A11 CMTM2 NCF2 CXCL10 GRN LCN2 IL1B RPL36 HLA-DQA1 FOS RPL18A IFIT3 GNLY SMAP2 MT-CO1 MKI67 RPS21 ANP32A FCN1 NKG7 RPSA RPS14 IRF1 CD52 RPL3 HCAR3 PPIA CD163 CD3G DSP RPL31 RPL11 RPS5 PTMA KRT13 NCF1 LST1 RPL19 IFI27 APOC1 LGALS1 S100A2 RPL32 TMEM154 S100A8 CTSS FN1 HLA-DPB1 CD74 RPL37 PTGS2 ARL4C RPS27 CPA3 LY6D EEF1A1 NPC2 DUSP1 HCAR2 MS4A6A RPS3A KRT19 RPS6 FCGR2A RPL27A CLU RPS4X HLA-DQB1 MSR1 GSTP1 SORL1 RPL9 IFITM3 SPP1 RPL29 EFHD2 RPL5 CST3 CYBB PLD3 VCAN CXCL9 MARCKS LILRB4 HLA-DRB1 C1QB RPS7 MS4A2 RACK1 SELL RPL34 HPGD RPL14 MT-ATP6 PLEK RPLP2 TCL1A CTSD NIBAN1 TYROBP H2AC14 CLEC4E GZMK CTSL RPS10 CALR IL32 RPL23A TACSTD2 RPL10A SDCBP MRC1 RPL18 NAMPT RPS20 RPLP0 FTH1 HMGB2 GBP1 TREM1 RPS23 RPS19 CPPED1 S100A10 PLAUR G0S2 COXFA4L3 RPL22 RPS25 FCGR3A LYZ CTSZ GBP5 SAT1 CCL5 H1-5 SEC14L1 HLA-DPA1 RPL4 RPL35A CXCL8 GLUL CD3E RPS3 PERP CTSB HCST KRT17 LGALS3 CD68 TCF4 MS4A1 RPL26 CD24 RPL35 SERPINA1 RPS8 RPLP1 COX7C JCHAIN TPSAB1 LIPA RIPOR2 KRT6A RNASE1 CD3D ICAM1 RPS28 APOE IGSF6 C1QA STMN1 RPL6 RPL7A GCA KRT5 CCL3L1 TPSB2
